Source: Rummagene, which extracts columns of genes from supplementary tables. Genes are given as human symbols even where the study used another organism, and not in the table's order.

Genes (6): AMBP, BICDL1, FAM133A, GIGYF2, LPIN2, ROM1
Column: Table_4.XLSX-ASD-related_risk-Unnamed_170
Caption: by fold-change signs x –log10 [p-value]—were positively enriched for ASD-related gene sets (summarized in **Supplementary Tables S4**)  Click here for additional data file

Genes (6): AMOTL1, C4B, GLIS1, KLC1, MIB1, MVP
Column: Table_4.XLSX-ASD-related_risk-Unnamed_171
Caption: by fold-change signs x –log10 [p-value]—were positively enriched for ASD-related gene sets (summarized in **Supplementary Tables S4**)  Click here for additional data file

Genes (6): ANKFN1, CA6, GLO1, LNX1, TLN1, WDR13
Column: Table_4.XLSX-ASD-related_risk-Unnamed_172
Caption: by fold-change signs x –log10 [p-value]—were positively enriched for ASD-related gene sets (summarized in **Supplementary Tables S4**)  Click here for additional data file

Genes (6): ANO5, CACNA1D, CDK16, GNB1L, PIEZO1, RAI1
Column: Table_4.XLSX-ASD-related_risk-Unnamed_173
Caption: by fold-change signs x –log10 [p-value]—were positively enriched for ASD-related gene sets (summarized in **Supplementary Tables S4**)  Click here for additional data file

Genes (6): ANO9, ARHGEF7, CACNA1E, GPC6, GPR137B, LGALS8
Column: Table_4.XLSX-ASD-related_risk-Unnamed_174
Caption: by fold-change signs x –log10 [p-value]—were positively enriched for ASD-related gene sets (summarized in **Supplementary Tables S4**)  Click here for additional data file

Genes (6): ARHGAP30, CACNA1F, GPHN, INTS5, NDRG4, NXT1
Column: Table_4.XLSX-ASD-related_risk-Unnamed_175
Caption: by fold-change signs x –log10 [p-value]—were positively enriched for ASD-related gene sets (summarized in **Supplementary Tables S4**)  Click here for additional data file

Genes (6): ARHGAP5, CACNA1G, GPR37, NAPB, SDF2L1, SMPD3
Column: Table_4.XLSX-ASD-related_risk-Unnamed_176
Caption: by fold-change signs x –log10 [p-value]—were positively enriched for ASD-related gene sets (summarized in **Supplementary Tables S4**)  Click here for additional data file

Genes (6): ALS2, ASAH2, CACNA1I, CHST3, GPR85, TSC2
Column: Table_4.XLSX-ASD-related_risk-Unnamed_177
Caption: by fold-change signs x –log10 [p-value]—were positively enriched for ASD-related gene sets (summarized in **Supplementary Tables S4**)  Click here for additional data file

Genes (6): ATP10D, CACNA2D3, COL4A1, GPX1, HERC1, INPP5J
Column: Table_4.XLSX-ASD-related_risk-Unnamed_178
Caption: by fold-change signs x –log10 [p-value]—were positively enriched for ASD-related gene sets (summarized in **Supplementary Tables S4**)  Click here for additional data file

Genes (6): B4GALNT1, CADM2, GRID2, SYNDIG1, TMBIM1, ZNF106
Column: Table_4.XLSX-ASD-related_risk-Unnamed_179
Caption: by fold-change signs x –log10 [p-value]—were positively enriched for ASD-related gene sets (summarized in **Supplementary Tables S4**)  Click here for additional data file

Genes (6): ANKRD29, BNIP1, CAMK4, DMXL2, GRIK2, S100A8
Column: Table_4.XLSX-ASD-related_risk-Unnamed_180
Caption: by fold-change signs x –log10 [p-value]—were positively enriched for ASD-related gene sets (summarized in **Supplementary Tables S4**)  Click here for additional data file

Genes (6): BRF2, CAPN12, GRIK5, RGS7, S100A16, UBR5
Column: Table_4.XLSX-ASD-related_risk-Unnamed_181
Caption: by fold-change signs x –log10 [p-value]—were positively enriched for ASD-related gene sets (summarized in **Supplementary Tables S4**)  Click here for additional data file

Genes (6): BST2, CAPRIN1, ENTPD6, GRIN1, RPS2, TUBB4A
Column: Table_4.XLSX-ASD-related_risk-Unnamed_182
Caption: by fold-change signs x –log10 [p-value]—were positively enriched for ASD-related gene sets (summarized in **Supplementary Tables S4**)  Click here for additional data file

Genes (6): BTBD9, CARD11, CARHSP1, CLIP3, DOT1L, GRIN2A
Column: Table_4.XLSX-ASD-related_risk-Unnamed_183
Caption: by fold-change signs x –log10 [p-value]—were positively enriched for ASD-related gene sets (summarized in **Supplementary Tables S4**)  Click here for additional data file

Genes (6): BTN1A1, CD81, GOLM2, GRIN2B, PNKD, SLC17A7
Column: Table_4.XLSX-ASD-related_risk-Unnamed_184
Caption: by fold-change signs x –log10 [p-value]—were positively enriched for ASD-related gene sets (summarized in **Supplementary Tables S4**)  Click here for additional data file

Genes (6): C10orf90, CBLN1, DDIT4, GRIP1, MYPOP, PPP6R1
Column: Table_4.XLSX-ASD-related_risk-Unnamed_185
Caption: by fold-change signs x –log10 [p-value]—were positively enriched for ASD-related gene sets (summarized in **Supplementary Tables S4**)  Click here for additional data file

Genes (6): C11orf24, CCDC88C, CYP4F11, GRM7, LRRN4CL, PLD3
Column: Table_4.XLSX-ASD-related_risk-Unnamed_186
Caption: by fold-change signs x –log10 [p-value]—were positively enriched for ASD-related gene sets (summarized in **Supplementary Tables S4**)  Click here for additional data file

Genes (6): BSCL2, CCDC91, CLIP3, GSTM1, METTL26, SLC39A1
Column: Table_4.XLSX-ASD-related_risk-Unnamed_187
Caption: by fold-change signs x –log10 [p-value]—were positively enriched for ASD-related gene sets (summarized in **Supplementary Tables S4**)  Click here for additional data file

Genes (6): APLP1, CCT4, CFAP410, GTF2I, MAPK1, RPLP1
Column: Table_4.XLSX-ASD-related_risk-Unnamed_188
Caption: by fold-change signs x –log10 [p-value]—were positively enriched for ASD-related gene sets (summarized in **Supplementary Tables S4**)  Click here for additional data file

Genes (6): CACNA2D3, CD276, GUCY1A2, HNRNPUL1, PANK4, TMEM179B
Column: Table_4.XLSX-ASD-related_risk-Unnamed_189
Caption: by fold-change signs x –log10 [p-value]—were positively enriched for ASD-related gene sets (summarized in **Supplementary Tables S4**)  Click here for additional data file

Genes (6): AQP4, ATP1A3, CAPN8, CD44, CUL3, HCN1
Column: Table_4.XLSX-ASD-related_risk-Unnamed_190
Caption: by fold-change signs x –log10 [p-value]—were positively enriched for ASD-related gene sets (summarized in **Supplementary Tables S4**)  Click here for additional data file

Genes (6): CC2D1A, CD99L2, HDAC4, PISD, PTPRS, RPS27
Column: Table_4.XLSX-ASD-related_risk-Unnamed_191
Caption: by fold-change signs x –log10 [p-value]—were positively enriched for ASD-related gene sets (summarized in **Supplementary Tables S4**)  Click here for additional data file

Genes (6): CCDC171, CDC42BPB, DHDDS, HECW2, PPP2R1A, SLC39A12
Column: Table_4.XLSX-ASD-related_risk-Unnamed_192
Caption: by fold-change signs x –log10 [p-value]—were positively enriched for ASD-related gene sets (summarized in **Supplementary Tables S4**)  Click here for additional data file

Genes (6): CCDC66, CDH10, DEPDC5, HEPACAM, RDH10, TNPO2
Column: Table_4.XLSX-ASD-related_risk-Unnamed_193
Caption: by fold-change signs x –log10 [p-value]—were positively enriched for ASD-related gene sets (summarized in **Supplementary Tables S4**)  Click here for additional data file

Genes (6): ACOX2, CCDC87, CDH22, DOC2A, HERC2, MAST1
Column: Table_4.XLSX-ASD-related_risk-Unnamed_194
Caption: by fold-change signs x –log10 [p-value]—were positively enriched for ASD-related gene sets (summarized in **Supplementary Tables S4**)  Click here for additional data file

Genes (6): CCPG1, CDH8, CRTC1, HLA-A, IDH1, TMEM59L
Column: Table_4.XLSX-ASD-related_risk-Unnamed_195
Caption: by fold-change signs x –log10 [p-value]—were positively enriched for ASD-related gene sets (summarized in **Supplementary Tables S4**)  Click here for additional data file

Genes (6): ACRV1, CDAN1, CDH9, FKBP8, HLA-B, YAP1
Column: Table_4.XLSX-ASD-related_risk-Unnamed_196
Caption: by fold-change signs x –log10 [p-value]—were positively enriched for ASD-related gene sets (summarized in **Supplementary Tables S4**)  Click here for additional data file

Genes (6): ADORA2B, CDC23, CECR2, GRIK5, HMGN1, SLITRK3
Column: Table_4.XLSX-ASD-related_risk-Unnamed_197
Caption: by fold-change signs x –log10 [p-value]—were positively enriched for ASD-related gene sets (summarized in **Supplementary Tables S4**)  Click here for additional data file

Genes (6): CELF6, CMPK2, FAM107A, HOMER1, NKRF, SIPA1L3
Column: Table_4.XLSX-ASD-related_risk-Unnamed_198
Caption: by fold-change signs x –log10 [p-value]—were positively enriched for ASD-related gene sets (summarized in **Supplementary Tables S4**)  Click here for additional data file

Genes (6): AP2S1, CEP135, COL25A1, HOXA1, OGDH, SHC1
Column: Table_4.XLSX-ASD-related_risk-Unnamed_199
Caption: by fold-change signs x –log10 [p-value]—were positively enriched for ASD-related gene sets (summarized in **Supplementary Tables S4**)  Click here for additional data file

Genes (6): ADAP1, CEP41, COL5A3, HRAS, PSAT1, SAE1
Column: Table_4.XLSX-ASD-related_risk-Unnamed_200
Caption: by fold-change signs x –log10 [p-value]—were positively enriched for ASD-related gene sets (summarized in **Supplementary Tables S4**)  Click here for additional data file

Genes (6): CAV1, CGNL1, CHN2, COL6A6, HS3ST5, RAB9B
Column: Table_4.XLSX-ASD-related_risk-Unnamed_201
Caption: by fold-change signs x –log10 [p-value]—were positively enriched for ASD-related gene sets (summarized in **Supplementary Tables S4**)  Click here for additional data file

Genes (6): CACNB1, CHD5, COBL, CPD, HSD11B1, MAPRE1
Column: Table_4.XLSX-ASD-related_risk-Unnamed_202
Caption: by fold-change signs x –log10 [p-value]—were positively enriched for ASD-related gene sets (summarized in **Supplementary Tables S4**)  Click here for additional data file

Genes (6): ATP6V0E1, B4GALT6, CHMP1A, CSMD2, DNM1, HTR1B
Column: Table_4.XLSX-ASD-related_risk-Unnamed_203
Caption: by fold-change signs x –log10 [p-value]—were positively enriched for ASD-related gene sets (summarized in **Supplementary Tables S4**)  Click here for additional data file

Genes (6): CHRM3, CTNNA3, HTR3A, NCS1, SLC3A2, STAU2
Column: Table_4.XLSX-ASD-related_risk-Unnamed_204
Caption: by fold-change signs x –log10 [p-value]—were positively enriched for ASD-related gene sets (summarized in **Supplementary Tables S4**)  Click here for additional data file

Genes (6): CHRNB3, CUBN, HTR3C, KCNT1, SCARA3, STAC2
Column: Table_4.XLSX-ASD-related_risk-Unnamed_205
Caption: by fold-change signs x –log10 [p-value]—were positively enriched for ASD-related gene sets (summarized in **Supplementary Tables S4**)  Click here for additional data file

Genes (6): CHST5, CYP27C1, DTNA, HYDIN, RAPGEF1, USP11
Column: Table_4.XLSX-ASD-related_risk-Unnamed_206
Caption: by fold-change signs x –log10 [p-value]—were positively enriched for ASD-related gene sets (summarized in **Supplementary Tables S4**)  Click here for additional data file

Genes (6): ANO6, APBA1, CIB2, DDX3X, FRMPD4, ICA1
Column: Table_4.XLSX-ASD-related_risk-Unnamed_207
Caption: by fold-change signs x –log10 [p-value]—were positively enriched for ASD-related gene sets (summarized in **Supplementary Tables S4**)  Click here for additional data file

Genes (6): CLASP1, DDX60, GLS2, HDAC1, IL1R2, SETX
Column: Table_4.XLSX-ASD-related_risk-Unnamed_208
Caption: by fold-change signs x –log10 [p-value]—were positively enriched for ASD-related gene sets (summarized in **Supplementary Tables S4**)  Click here for additional data file

Genes (6): ABCA2, CLN8, DOCK5, IL1RAPL1, LRRC49, ZFHX3
Column: Table_4.XLSX-ASD-related_risk-Unnamed_209
Caption: by fold-change signs x –log10 [p-value]—were positively enriched for ASD-related gene sets (summarized in **Supplementary Tables S4**)  Click here for additional data file

Genes (6): CLSTN2, DSG3, EFNA1, GBF1, IL1RAPL2, RRP12
Column: Table_4.XLSX-ASD-related_risk-Unnamed_210
Caption: by fold-change signs x –log10 [p-value]—were positively enriched for ASD-related gene sets (summarized in **Supplementary Tables S4**)  Click here for additional data file

Genes (6): ARHGAP21, CLSTN3, ECE1, ILF2, PTH2R, TAF10
Column: Table_4.XLSX-ASD-related_risk-Unnamed_211
Caption: by fold-change signs x –log10 [p-value]—were positively enriched for ASD-related gene sets (summarized in **Supplementary Tables S4**)  Click here for additional data file

Genes (6): CLTCL1, ECM2, INPP1, TPP1, TSPYL2, ZMIZ1
Column: Table_4.XLSX-ASD-related_risk-Unnamed_212
Caption: by fold-change signs x –log10 [p-value]—were positively enriched for ASD-related gene sets (summarized in **Supplementary Tables S4**)  Click here for additional data file

Genes (6): CNGB3, EFCAB5, GIT1, GNA12, INTS6, MICAL2
Column: Table_4.XLSX-ASD-related_risk-Unnamed_213
Caption: by fold-change signs x –log10 [p-value]—were positively enriched for ASD-related gene sets (summarized in **Supplementary Tables S4**)  Click here for additional data file

Genes (6): APOL3, CHRM1, CNR2, EIF2AK2, IRF2BPL, RAPGEFL1
Column: Table_4.XLSX-ASD-related_risk-Unnamed_214
Caption: by fold-change signs x –log10 [p-value]—were positively enriched for ASD-related gene sets (summarized in **Supplementary Tables S4**)  Click here for additional data file

Genes (6): COL28A1, ELAVL2, ITGB3, MTMR4, PNMA6A, TIMP1
Column: Table_4.XLSX-ASD-related_risk-Unnamed_215
Caption: by fold-change signs x –log10 [p-value]—were positively enriched for ASD-related gene sets (summarized in **Supplementary Tables S4**)  Click here for additional data file

Genes (6): CPT2, ETFB, JMJD1C, KALRN, RFXANK, TRIM37
Column: Table_4.XLSX-ASD-related_risk-Unnamed_216
Caption: by fold-change signs x –log10 [p-value]—were positively enriched for ASD-related gene sets (summarized in **Supplementary Tables S4**)  Click here for additional data file

Genes (6): CAMTA2, CRHR2, FAM168B, KAT2B, MYH9, PNMA6A
Column: Table_4.XLSX-ASD-related_risk-Unnamed_217
Caption: by fold-change signs x –log10 [p-value]—were positively enriched for ASD-related gene sets (summarized in **Supplementary Tables S4**)  Click here for additional data file

Genes (6): ABCA1, CSNK1D, KAT6A, MED13, NECAB3, ZBED11
Column: Table_4.XLSX-ASD-related_risk-Unnamed_218
Caption: by fold-change signs x –log10 [p-value]—were positively enriched for ASD-related gene sets (summarized in **Supplementary Tables S4**)  Click here for additional data file

Genes (6): CSNK1E, FAM8A1, HDAC5, KATNAL2, RHOBTB3, RNF123
Column: Table_4.XLSX-ASD-related_risk-Unnamed_219
Caption: by fold-change signs x –log10 [p-value]—were positively enriched for ASD-related gene sets (summarized in **Supplementary Tables S4**)  Click here for additional data file

Genes (6): ADPRHL1, ALDOC, CTNND2, FBXW11, KCNJ10, STK3
Column: Table_4.XLSX-ASD-related_risk-Unnamed_220
Caption: by fold-change signs x –log10 [p-value]—were positively enriched for ASD-related gene sets (summarized in **Supplementary Tables S4**)  Click here for additional data file

Genes (6): CCNK, CUL3, DNAJC27, FCRL6, KCNMA1, PHF12
Column: Table_4.XLSX-ASD-related_risk-Unnamed_221
Caption: by fold-change signs x –log10 [p-value]—were positively enriched for ASD-related gene sets (summarized in **Supplementary Tables S4**)  Click here for additional data file

Genes (6): CUL7, FER1L5, KCNQ2, MLIP, SOX2, TBC1D9
Column: Table_4.XLSX-ASD-related_risk-Unnamed_222
Caption: by fold-change signs x –log10 [p-value]—were positively enriched for ASD-related gene sets (summarized in **Supplementary Tables S4**)  Click here for additional data file

Genes (6): ADCY1, CPE, CUX1, FLG, KCNQ3, SNAP23
Column: Table_4.XLSX-ASD-related_risk-Unnamed_223
Caption: by fold-change signs x –log10 [p-value]—were positively enriched for ASD-related gene sets (summarized in **Supplementary Tables S4**)  Click here for additional data file

Genes (6): CLCN3, CX3CR1, FREM3, KCTD13, PIR, SRPRA
Column: Table_4.XLSX-ASD-related_risk-Unnamed_224
Caption: by fold-change signs x –log10 [p-value]—were positively enriched for ASD-related gene sets (summarized in **Supplementary Tables S4**)  Click here for additional data file

Genes (6): CPNE3, CYLC2, FHL2, GALNT18, KDM4B, TRIM2
Column: Table_4.XLSX-ASD-related_risk-Unnamed_225
Caption: by fold-change signs x –log10 [p-value]—were positively enriched for ASD-related gene sets (summarized in **Supplementary Tables S4**)  Click here for additional data file

Genes (6): DAB1, ERLEC1, GOLGA5, KDM5B, RAPGEF2, SP110
Column: Table_4.XLSX-ASD-related_risk-Unnamed_226
Caption: by fold-change signs x –log10 [p-value]—were positively enriched for ASD-related gene sets (summarized in **Supplementary Tables S4**)  Click here for additional data file

Genes (6): DAGLA, GRAMD2A, KDM5C, PPARGC1A, SLC16A14, ZFP36L1
Column: Table_4.XLSX-ASD-related_risk-Unnamed_227
Caption: by fold-change signs x –log10 [p-value]—were positively enriched for ASD-related gene sets (summarized in **Supplementary Tables S4**)  Click here for additional data file

Genes (6): B3GAT1, CADPS, DAPK1, HECTD1, ITGB5, KDM6B
Column: Table_4.XLSX-ASD-related_risk-Unnamed_228
Caption: by fold-change signs x –log10 [p-value]—were positively enriched for ASD-related gene sets (summarized in **Supplementary Tables S4**)  Click here for additional data file

Genes (6): ATG2A, DAPP1, HAPLN4, HOXD1, KHDRBS2, PLAAT4
Column: Table_4.XLSX-ASD-related_risk-Unnamed_229
Caption: by fold-change signs x –log10 [p-value]—were positively enriched for ASD-related gene sets (summarized in **Supplementary Tables S4**)  Click here for additional data file

Genes (6): DCTN5, GFAP, IFI30, KIAA1586, NRXN2, SUGP1
Column: Table_4.XLSX-ASD-related_risk-Unnamed_230
Caption: by fold-change signs x –log10 [p-value]—were positively enriched for ASD-related gene sets (summarized in **Supplementary Tables S4**)  Click here for additional data file

Genes (6): ACTR1B, BGN, DCUN1D1, IFI44L, NEXMIF, TRIM3
Column: Table_4.XLSX-ASD-related_risk-Unnamed_231
Caption: by fold-change signs x –log10 [p-value]—were positively enriched for ASD-related gene sets (summarized in **Supplementary Tables S4**)  Click here for additional data file

Genes (6): ARHGEF17, DDC, EMP1, IFNA10, KIRREL3, TRAPPC14
Column: Table_4.XLSX-ASD-related_risk-Unnamed_232
Caption: by fold-change signs x –log10 [p-value]—were positively enriched for ASD-related gene sets (summarized in **Supplementary Tables S4**)  Click here for additional data file

Genes (6): APPL2, CDK5, DDX11, EIF4G2, IFT88, KMT2A
Column: Table_4.XLSX-ASD-related_risk-Unnamed_233
Caption: by fold-change signs x –log10 [p-value]—were positively enriched for ASD-related gene sets (summarized in **Supplementary Tables S4**)  Click here for additional data file

Genes (6): DENR, HIPK3, IL17RA, KCNS2, KMT2C, TRAF3IP2
Column: Table_4.XLSX-ASD-related_risk-Unnamed_234
Caption: by fold-change signs x –log10 [p-value]—were positively enriched for ASD-related gene sets (summarized in **Supplementary Tables S4**)  Click here for additional data file

Genes (6): CACNG2, DGKK, IL3, KMT2E, LY96, SLC1A2
Column: Table_4.XLSX-ASD-related_risk-Unnamed_235
Caption: by fold-change signs x –log10 [p-value]—were positively enriched for ASD-related gene sets (summarized in **Supplementary Tables S4**)  Click here for additional data file

Genes (6): ADGRG1, DIP2A, JAKMIP1, KRR1, MADD, PCSK1
Column: Table_4.XLSX-ASD-related_risk-Unnamed_236
Caption: by fold-change signs x –log10 [p-value]—were positively enriched for ASD-related gene sets (summarized in **Supplementary Tables S4**)  Click here for additional data file

Genes (6): DIP2C, KIAA0232, LAMA1, PITPNM1, SEMA4B, SLC38A1
Column: Table_4.XLSX-ASD-related_risk-Unnamed_237
Caption: by fold-change signs x –log10 [p-value]—were positively enriched for ASD-related gene sets (summarized in **Supplementary Tables S4**)  Click here for additional data file

Genes (6): CDK5R2, CEP295, DLG1, LAMB1, LYN, NUP98
Column: Table_4.XLSX-ASD-related_risk-Unnamed_238
Caption: by fold-change signs x –log10 [p-value]—were positively enriched for ASD-related gene sets (summarized in **Supplementary Tables S4**)  Click here for additional data file

Genes (6): DLGAP1, KIR2DL2, LEP, NUAK1, PTPN5, USP3
Column: Table_4.XLSX-ASD-related_risk-Unnamed_239
Caption: by fold-change signs x –log10 [p-value]—were positively enriched for ASD-related gene sets (summarized in **Supplementary Tables S4**)  Click here for additional data file

Genes (6): ATP2B3, CAMKK2, DLGAP2, GATAD2A, KLB, LMX1B
Column: Table_4.XLSX-ASD-related_risk-Unnamed_240
Caption: by fold-change signs x –log10 [p-value]—were positively enriched for ASD-related gene sets (summarized in **Supplementary Tables S4**)  Click here for additional data file

Genes (6): ATP5F1B, DLX1, FYN, KLHDC10, LRBA, YARS1
Column: Table_4.XLSX-ASD-related_risk-Unnamed_241
Caption: by fold-change signs x –log10 [p-value]—were positively enriched for ASD-related gene sets (summarized in **Supplementary Tables S4**)  Click here for additional data file

Genes (6): CAMKV, CUX2, DLX2, GPT2, KMT2A, LRFN5
Column: Table_4.XLSX-ASD-related_risk-Unnamed_242
Caption: by fold-change signs x –log10 [p-value]—were positively enriched for ASD-related gene sets (summarized in **Supplementary Tables S4**)  Click here for additional data file

Genes (6): CAND1, CIB1, DLX6, LARP4B, LRP2, TBC1D25
Column: Table_4.XLSX-ASD-related_risk-Unnamed_243
Caption: by fold-change signs x –log10 [p-value]—were positively enriched for ASD-related gene sets (summarized in **Supplementary Tables S4**)  Click here for additional data file

Genes (6): BCCIP, CHD4, DMXL2, LRRC1, LRRFIP1, UBL4A
Column: Table_4.XLSX-ASD-related_risk-Unnamed_244
Caption: by fold-change signs x –log10 [p-value]—were positively enriched for ASD-related gene sets (summarized in **Supplementary Tables S4**)  Click here for additional data file

Genes (6): BLTP3B, CTSH, DNAH10, LTN1, LZTR1, TMEM268
Column: Table_4.XLSX-ASD-related_risk-Unnamed_245
Caption: by fold-change signs x –log10 [p-value]—were positively enriched for ASD-related gene sets (summarized in **Supplementary Tables S4**)  Click here for additional data file

Genes (6): C2CD2L, DNAH17, LZTS2, MAP3K14, RUFY3, USP5
Column: Table_4.XLSX-ASD-related_risk-Unnamed_246
Caption: by fold-change signs x –log10 [p-value]—were positively enriched for ASD-related gene sets (summarized in **Supplementary Tables S4**)  Click here for additional data file

Genes (6): ATN1, CAPRIN2, DNAH3, EMP3, MACROD2, MEGF6
Column: Table_4.XLSX-ASD-related_risk-Unnamed_247
Caption: by fold-change signs x –log10 [p-value]—were positively enriched for ASD-related gene sets (summarized in **Supplementary Tables S4**)  Click here for additional data file

Genes (6): CDR2, DNAJC19, MAGEL2, MEMO1, NINJ1, SASH1
Column: Table_4.XLSX-ASD-related_risk-Unnamed_248
Caption: by fold-change signs x –log10 [p-value]—were positively enriched for ASD-related gene sets (summarized in **Supplementary Tables S4**)  Click here for additional data file

Genes (6): DNER, MAOA, NOMO1, SLC33A2, SOBP, TRIOBP
Column: Table_4.XLSX-ASD-related_risk-Unnamed_249
Caption: by fold-change signs x –log10 [p-value]—were positively enriched for ASD-related gene sets (summarized in **Supplementary Tables S4**)  Click here for additional data file

Genes (6): ABCG4, CUL9, DNM1L, MAPK3, MLANA, NES
Column: Table_4.XLSX-ASD-related_risk-Unnamed_250
Caption: by fold-change signs x –log10 [p-value]—were positively enriched for ASD-related gene sets (summarized in **Supplementary Tables S4**)  Click here for additional data file

Genes (6): DNMT3A, MARK1, MORC3, PDE8B, WASF2, ZNF25
Column: Table_4.XLSX-ASD-related_risk-Unnamed_251
Caption: by fold-change signs x –log10 [p-value]—were positively enriched for ASD-related gene sets (summarized in **Supplementary Tables S4**)  Click here for additional data file

Genes (6): AK2, DOCK1, LDB2, MBD1, MOV10, WWC1
Column: Table_4.XLSX-ASD-related_risk-Unnamed_252
Caption: by fold-change signs x –log10 [p-value]—were positively enriched for ASD-related gene sets (summarized in **Supplementary Tables S4**)  Click here for additional data file

Genes (6): DOCK4, HMGXB3, MBD3, MUC21, PALLD, RETREG2
Column: Table_4.XLSX-ASD-related_risk-Unnamed_253
Caption: by fold-change signs x –log10 [p-value]—were positively enriched for ASD-related gene sets (summarized in **Supplementary Tables S4**)  Click here for additional data file

Genes (6): DOCK8, H2AJ, MBD4, MTMR7, MYH2, UNC5A
Column: Table_4.XLSX-ASD-related_risk-Unnamed_254
Caption: by fold-change signs x –log10 [p-value]—were positively enriched for ASD-related gene sets (summarized in **Supplementary Tables S4**)  Click here for additional data file

Genes (6): ATL1, DPP10, MBD5, NACC1, PLXNA1, PRDX1
Column: Table_4.XLSX-ASD-related_risk-Unnamed_255
Caption: by fold-change signs x –log10 [p-value]—were positively enriched for ASD-related gene sets (summarized in **Supplementary Tables S4**)  Click here for additional data file

Genes (6): DPP4, HERC1, MCM4, NAPRT, SCAP, SLC7A2
Column: Table_4.XLSX-ASD-related_risk-Unnamed_256
Caption: by fold-change signs x –log10 [p-value]—were positively enriched for ASD-related gene sets (summarized in **Supplementary Tables S4**)  Click here for additional data file

Genes (6): DPYD, EIF4G1, MCPH1, MEN1, NDST4, NFKB1
Column: Table_4.XLSX-ASD-related_risk-Unnamed_257
Caption: by fold-change signs x –log10 [p-value]—were positively enriched for ASD-related gene sets (summarized in **Supplementary Tables S4**)  Click here for additional data file

Genes (6): DPYSL2, GRSF1, MDGA2, NEDD9, RPL18, SLC4A3
Column: Table_4.XLSX-ASD-related_risk-Unnamed_258
Caption: by fold-change signs x –log10 [p-value]—were positively enriched for ASD-related gene sets (summarized in **Supplementary Tables S4**)  Click here for additional data file

Paper: PMC9978779 (part 3 of 5)
